Source: Rummagene, which extracts columns of genes from supplementary tables. Genes are given as human symbols even where the study used another organism, and not in the table's order.

Genes (6): CD209, CD7, FAP, FOLR2, MRC1, SCARB1
Column: v319.xml-Table_2-Targets

Paper: PMC10591810
